Source: Rummagene, which extracts columns of genes from supplementary tables. Genes are given as human symbols even where the study used another organism, and not in the table's order.

Genes (1276): AAK1 ABCA5 ABCA6 ABCA8 ABCA9 ABCC1 ABCC9 ABCE1 ABI1 ABR ACADM ACAP2 ACER3 ACSL4 ACTA1 ACTG1 ACTN2 ACTN3 ACTR2 ACTR3 ACYP2 ADAM10 ADAM19 ADAM9 ADCY2 ADGB ADGRE5 ADGRL2 AFF1 AFF3 AGAP1 AGL AGO3 AGPS AHR AKAP6 AKAP9 AKT3 ALCAM ALDH16A1 ALDOA ALMS1 AMMECR1 AMOT AMPD1 ANKFY1 ANKHD1 ANKRD10 ANKRD11 ANKRD13C ANKRD17 ANKRD23 ANKRD28 ANKRD44 ANKS1A ANLN ANO5 ANO6 ANTXR2 ANXA1 ANXA7 AP1G1 AP3B1 AP4E1 APBA1 APBB1IP APC APP ARAP2 ARB2A ARFIP1 ARHGAP10 ARHGAP12 ARHGAP15 ARHGAP17 ARHGAP18 ARHGAP22 ARHGAP24 ARHGAP25 ARHGAP31 ARHGEF10L ARHGEF18 ARHGEF3 ARHGEF6 ARID1B ARID4B ARID5B ARMH3 ARPC2 ARPP21 ARRB1 ARSB ASAP1 ASB5 ASH1L ASPH ASPM ASXL1 ATAD2 ATAD2B ATF6 ATF7 ATF7IP ATG4C ATG7 ATL2 ATOSA ATP10D ATP11B ATP1A2 ATP1B1 ATP2A1 ATP2B1 ATP2B4 ATP2C1 ATP5F1A ATP6V1A ATP8A1 ATP9A ATR ATXN2 AUH AUTS2 B4GALT5 BABAM2 BACH1 BANK1 BAZ1A BAZ2B BBX BCAR3 BCAS3 BCL11A BCL2 BEND7 BICRAL BIN2 BIRC3 BIRC6 BLNK BLTP1 BMP2K BMPR1A BPTF BTAF1 BTBD10 BTBD7 BTRC BUB1B C1orf54 C2CD5 C4BPA C8orf34 CA3 CAB39 CACNA2D1 CADM1 CALM1 CALM2 CAMK1D CAMK2D CAMK4 CAMKMT CANX CAP2 CAPN3 CAPZA2 CAPZB CARMIL1 CASQ1 CASS4 CAST CBFB CBL CBLB CCDC141 CCDC85A CCDC88A CCDC91 CCND3 CCNL1 CCNL2 CCSER1 CCSER2 CD163 CD200R1 CD226 CD247 CD44 CD74 CD96 CDC14A CDC27 CDC42 CDC42BPA CDCA8 CDH13 CDK1 CDK13 CDK14 CDK17 CDK19 CDK6 CDKAL1 CENPE CENPF CENPP CEP112 CEP128 CEP170 CEP85L CERT1 CFAP54 CFLAR CHCHD3 CHD2 CHD9 CHST11 CIITA CIT CKAP5 CKM CKMT2 CLASP1 CLASP2 CLCN5 CLIC5 CLIP1 CLNK CLOCK CLTC CMSS1 CMYA5 CNOT2 CNOT6L COL6A3 COLEC12 COMMD10 COP1 CPEB2 CPEB3 CPEB4 CPED1 CPM CPQ CREB1 CREBBP CRIM1 CRTC3 CRYBG2 CSDE1 CSF1R CSNK1A1 CSNK1G1 CSPP1 CST3 CSTF3 CTCF CTNNA3 CTNND1 CTSB CTSH CTSS CTSW CTTNBP2 CUL5 CUX1 CWC27 CYBRD1 CYFIP1 CYFIP2 CYRIA CYTIP DAB2 DACH1 DAG1 DAPK1 DAPP1 DARS1 DCAF10 DCAF6 DCP1A DDR2 DDX5 DENND1A DENND1B DENND4A DENND4C DENND5A DEPTOR DHRS9 DHX9 DIAPH2 DIAPH3 DIP2B DIPK1A DISC1 DLC1 DLEC1 DLG1 DMXL1 DNAAF9 DNAH8 DNAJB4 DNAJC1 DNAJC10 DNAJC13 DNM1 DOCK1 DOCK10 DOCK2 DOCK4 DOCK5 DOCK8 DOCK9 DOP1B DPF3 DPP10 DPY19L3 DPYD DST DTNA DTNBP1 DYM DYNC1I1 DYSF ECPAS ECT2 EEA1 EEIG2 EFCAB7 EGF EHBP1 EIF2AK3 EIF4A2 EIF4G2 EIF4G3 EIF4H ELF1 ELMO1 ELOVL5 ELP4 EML1 EML4 ENPP1 ENTPD1 EPB41 EPB41L2 EPB41L3 EPS15 EPS8 ERBB4 ERBIN ERC1 ERP44 ETV6 EVI5 EXOC1 EXOC2 EXOC6 EXOC6B EXT1 EYA4 EZH2 F13A1 FABP5 FAM13A FAM13B FAM222B FAM91A1 FAR2 FBP2 FBXL17 FBXL20 FBXO32 FBXO40 FBXW11 FBXW7 FCHO2 FCHSD2 FERMT2 FGD2 FGD4 FGGY FIGN FILIP1 FILIP1L FKBP15 FKBP5 FLI1 FLNC FLT3 FMN1 FMNL2 FNBP1 FNBP4 FNDC3A FNDC3B FNIP1 FNIP2 FOXJ3 FOXN2 FOXN3 FOXO3 FOXP1 FRAS1 FRMD4B FRMPD4 FRS2 FRYL FSD2 FUBP1 FUS FXR1 FYB1 FYN G2E3 GAB2 GADL1 GALNT1 GALNT7 GANC GARRE1 GAS7 GATAD2B GBE1 GFOD1 GGNBP2 GHR GLCE GLIPR1 GLIS3 GLS GLYR1 GNA13 GNA14 GNAQ GNB4 GOLGB1 GPATCH8 GPCPD1 GPHN GPI GPR174 GRB10 GRB2 GREB1L GRK3 GRK5 GRM8 GSK3B GSN GTF2I GTSF1 H2AZ2 HCLS1 HDAC9 HEATR5B HECTD1 HECTD4 HERC1 HERC3 HERC4 HIP1 HIPK2 HIPK3 HIVEP1 HLA-DRA HMMR HNRNPDL HNRNPLL HNRNPM HOMER1 HOOK3 HP1BP3 HPCAL1 HPGD HSD17B12 HSP90AA1 HSPB8 HTR7 HUWE1 HYCC1 IARS1 IBTK IDE IFNAR2 IFNGR2 IFT80 IGF1 IKZF1 IKZF2 IKZF3 IL10RA IL2RB IL6ST ILRUN IMMP2L INO80 INPP4B INPP5D INPP5F IQGAP1 IQGAP2 IRAK2 IRF2 IRF8 ITFG1 ITGA1 ITGA4 ITGA9 ITGAL ITGB1 ITGB6 ITK ITSN1 ITSN2 JAK1 JAK2 JARID2 JAZF1 JPH1 KANSL1 KAT6B KCMF1 KCNK13 KCNQ5 KDM4C KIAA1217 KIF11 KIF13A KIF15 KIF18A KIF1B KIF20B KIF23 KIF4A KIT KLF12 KLF6 KLHL20 KLHL24 KLHL29 KLHL3 KLHL41 KLHL5 KLRK1 KMO KMT2E KPNA3 KPNA4 KSR1 KTN1 KYNU LAMC1 LARGE1 LARP7 LCOR LCORL LCP1 LCP2 LDHA LDLRAD3 LEMD3 LGMN LIFR LIMCH1 LIN54 LMNB1 LMO7 LMOD3 LNPK LPGAT1 LPIN1 LPP LRBA LRCH1 LRCH3 LRIG2 LRMDA LRP6 LRPPRC LRRFIP2 LRRK1 LRRK2 LUC7L2 LUC7L3 LY75 LYN LYST MACF1 MACROD2 MAF MALRD1 MAML2 MAML3 MAN1A1 MAP2K5 MAP3K1 MAP3K2 MAP3K20 MAP3K3 MAP3K5 MAP4 MAP4K3 MAPKAP1 MAPT MARCHF1 MARK3 MAST4 MBNL1 MCCC1 MCTP1 MCUB ME1 MED13 MED13L MEF2A MEF2C MEIOB MEIS1 MERTK MGAT4A MGAT5 MIB1 MICU1 MICU2 MIER1 MITF MKLN1 MLIP MLLT10 MLLT3 MNAT1 MOSMO MPHOSPH8 MRC1 MRTFB MSH4 MSI2 MSR1 MSRA MSRB3 MSS51 MT-ATP6 MT-CO1 MT-CO2 MT-CO3 MT-CYB MT-ND1 MT-ND2 MT-ND3 MT-ND4 MT-ND5 MTDH MTHFS MTSS1 MTUS1 MYBPC1 MYBPC2 MYCBP2 MYH1 MYH4 MYL1 MYL11 MYO18B MYO1E MYO1F MYO5A MYO9A MYO9B MYOF MYOM1 MYOM2 MYOT MYOZ1 MYPN NAMPT NAP1L1 NAV1 NAV3 NBEAL1 NBN NCALD NCAPG NCEH1 NCKAP1 NCKAP5 NCOA1 NCOA2 NCOA3 NCOA7 NCOR2 NDFIP2 NDRG4 NEB NEBL NEDD4 NEDD4L NEK7 NEO1 NEXN NF1 NFAT5 NFATC3 NFE2L2 NFIA NFIB NFKB1 NFKBIZ NIBAN1 NIN NLRC5 NLRP3 NOS1 NOTCH2 NPL NPTN NR3C1 NR3C2 NRAP NRIP1 NRP1 NSD3 NUCKS1 NUDT3 NUFIP2 NUMB NUP98 NUSAP1 OBSCN OGT OPHN1 OSBPL11 OSBPL1A OSBPL3 OSBPL8 OSBPL9 OTULINL OXCT1 P2RY12 P2RY14 PAG1 PAK1 PAK2 PALLD PALMD PAN3 PAPOLA PARD3 PARM1 PARP8 PBRM1 PBX3 PCDH7 PCM1 PCMT1 PCMTD1 PCNX1 PDCD1LG2 PDCD4 PDCD6IP PDE3B PDE4B PDE4D PDE4DIP PDE7A PDE7B PDE8A PDE8B PDGFC PDLIM3 PDLIM5 PDLIM7 PDZRN3 PEAK1 PEBP4 PECAM1 PEPD PFKFB1 PFKM PGM2L1 PHACTR2 PHACTR4 PHC3 PHF11 PHF20 PHF20L1 PHKA1 PHKB PHTF2 PIAS1 PICALM PID1 PIK3AP1 PIK3C2A PIK3CA PIK3CB PIK3R5 PIKFYVE PIP4K2A PITPNC1 PJA2 PKM PLA2G4A PLCB1 PLCB4 PLCL2 PLD1 PLEKHA2 PLEKHA5 PLEKHH1 PLPP1 PLXDC2 PLXNA4 PLXNC1 PNISR POLQ PPA1 PPFIBP1 PPIP5K2 PPM1B PPM1H PPM1L PPP1CB PPP1R12A PPP1R12B PPP1R16B PPP1R3A PPP1R3B PPP2R2A PPP2R3A PPP2R5A PPP3CA PPP3CB PPP3CC PPTC7 PREX1 PRKAA2 PRKACB PRKAG2 PRKAR2A PRKCA PRKCB PRKCE PRKCH PRKG1 PRKN PRPF40A PRRC2B PSAP PSD3 PSEN1 PSMC6 PSMD1 PSME4 PSPC1 PSTPIP2 PTBP2 PTBP3 PTGER3 PTK2 PTP4A2 PTPN12 PTPN4 PTPN9 PTPRC PTPRE PTPRJ PTPRK PTPRM PUM2 PYGM QKI QSER1 R3HDM1 R3HDM2 RAB10 RAB30 RAB31 RAB7A RAB7B RABEP1 RABGAP1 RABGAP1L RAD23B RAD50 RAD51B RAF1 RALGAPA1 RALGAPA2 RANBP17 RAP1A RAP1B RAP1GAP2 RAPGEF2 RAPGEF4 RAPGEF6 RASA1 RASA2 RASAL2 RASGRP1 RASSF3 RB1 RB1CC1 RBFOX1 RBFOX2 RBM25 RBM47 RBMS1 RBPJ RBPMS RC3H1 RCOR1 RCOR3 RDX REEP3 REL RELCH REPS1 REV3L REXO5 RFC1 RFTN1 RFX3 RFX7 RGL1 RGS2 RHOA RHOBTB1 RHOH RIC8B RIMS2 RIN3 RIPOR2 RNF125 RNF13 RNF144B RNF150 RNF169 RNF19A RNF216 RNF217 RNF38 RNF4 RNGTT ROBO2 ROCK2 RORA RPGRIP1L RPLP1 RPS29 RPS6KA3 RPS6KA5 RPS6KC1 RSBN1L RSF1 RSU1 RTN4 RUFY1 RUFY3 RUNX1 RUNX2 RYR1 SAMD4A SAMHD1 SAMTOR SASH1 SAT1 SBF2 SCAF4 SCARB1 SCARB2 SCFD1 SCFD2 SCLT1 SCPEP1 SDC2 SDCCAG8 SEC24A SEMA4A SEPTIN11 SEPTIN7 SESN1 SESN3 SESTD1 SETBP1 SFMBT2 SGCD SGK3 SGO2 SH3BP5 SH3GLB1 SH3KBP1 SH3PXD2A SHTN1 SIK3 SIPA1L3 SKAP1 SKAP2 SLA2 SLC11A1 SLC12A2 SLC16A10 SLC16A7 SLC23A2 SLC25A12 SLC25A36 SLC25A4 SLC2A13 SLC35D2 SLC38A2 SLC38A6 SLC38A9 SLC39A10 SLC39A11 SLC3A1 SLC40A1 SLC44A1 SLC4A4 SLC4A7 SLC7A2 SLC7A8 SLC8A1 SLC8A3 SLC9A9 SLCO3A1 SLCO5A1 SLMAP SLN SMAD2 SMARCC1 SMC2 SMC4 SMC6 SMCHD1 SMG1 SMPX SMURF1 SMURF2 SND1 SNTB1 SNX10 SNX13 SNX2 SNX24 SNX29 SNX3 SNX6 SNX9 SOAT1 SORBS1 SOX6 SPAG16 SPAG9 SPP1 SPRED1 SRGAP3 SRGN SRL SRPK2 SRRM1 SRSF10 SRSF11 SSBP2 SSH2 ST13 ST3GAL3 ST3GAL5 ST3GAL6 ST6GALNAC3 ST7 ST8SIA4 STAT1 STAT4 STAT5B STAU2 STIM1 STK10 STK17A STK17B STK3 STK39 STON2 STOX2 STRBP STXBP6 SUCLG2 SUFU SUGCT SUPT20H SVIL SYCP2 SYK SYNE2 SYNJ1 SYPL1 TACC2 TAF1D TANC2 TANK TAOK1 TAOK3 TARDBP TASOR TASP1 TAX1BP1 TBC1D1 TBC1D4 TBC1D5 TBC1D9 TBL1XR1 TBXAS1 TCF12 TCF4 TCF7L2 TEAD1 TEFM TENT2 TENT4B TESK2 TEX9 TFDP2 TFEC TGFBR2 THRAP3 THRB THSD7B TIA1 TIAM1 TLE4 TLK1 TLK2 TLN2 TM9SF3 TMCC1 TMCC3 TMEM131 TMEM131L TMEM182 TMEM233 TMEM245 TMEM38A TMEM65 TMPO TMTC1 TMX4 TNFAIP8 TNIK TNNC2 TNNI2 TNNT3 TNPO1 TNPO3 TNRC6B TNS3 TOP2A TOP2B TOPBP1 TOR1AIP1 TOX TP63 TPD52 TPK1 TPM1 TPR TPX2 TRA2A TRAK1 TRAPPC8 TRDMT1 TRDN TRERF1 TRIM24 TRIM55 TRIO TRPS1 TSEN2 TSPAN5 TTC13 TTC14 TTC28 TTC3 TTK TTLL11 TUT4 TXLNB TXNIP TXNL1 U2SURP UBAC2 UBASH3B UBE2D1 UBE2E2 UBE2E3 UBE2G1 UBE2K UBE2W UBE3C UBN2 UBP1 UBR1 UBR3 UBR4 UBR5 UCK2 UGP2 UMAD1 UNC5C USP20 USP24 USP25 USP28 USP3 USP34 USP47 USP6NL USP8 UST UTRN UVRAG VAPA VAV1 VCL VIM VMP1 VPS13A VPS13B VPS13C VRK2 VWA8 WASF2 WASHC4 WDFY2 WDFY3 WDFY4 WDPCP WDR7 WDR70 WSB1 WWP1 XCR1 XIAP XIRP2 XKR6 XPO1 XPOT XRN1 XYLT1 YBX3 ZBTB16 ZBTB38 ZBTB44 ZCCHC7 ZDHHC17 ZEB1 ZFP36L1 ZFYVE16 ZFYVE26 ZHX2 ZMYM2 ZMYND8 ZNF280D ZNF292 ZNF462 ZNF516 ZNF532 ZNF609 ZNF638 ZNF704 ZNF710 ZNRF1 ZNRF2 ZRANB2 ZSWIM6 ZZZ3
Column: 12864_2025_12251_MOESM2_ESM.xlsx-Table_S15-Unnamed_7

Genes (34): ABCA6 ABCA8 ABCA9 AFF3 AGAP1 ALDH16A1 APP ARG2 ARHGAP18 CCND3 CCSER1 CD163 EPS8 GPHN HDAC9 HERC6 HIP1 HSP90AA1 IARS1 IMMP2L MERTK NRP1 PDE4DIP PDGFC PDLIM3 RASA1 RBPJ ROBO2 SDC2 SORBS2 SSBP2 TEFM UNC5C VMP1
Column: 12864_2025_12251_MOESM2_ESM.xlsx-Table_S17-Unnamed_7

Paper: PMC12619185 (part 3 of 3)
